Paper: PMC7162300
Source: Rummagene, which extracts columns of genes from supplementary tables. Genes are given as human symbols even where the study used another organism, and not in the table's order.

Column: CMI-8-565.nxml--Gene
Genes (15): APOB, NPC2, IL12A, PIM2, DCLK1, PSMA2, CHRM2, AP1S1, CLU, TPT1, ACTA2, GTF2F1, GAPDH, ODC1, CDK6
